Paper: PMC11798849
Source: Rummagene, which extracts columns of genes from supplementary tables. Genes are given as human symbols even where the study used another organism, and not in the table's order.

Column: 41586_2024_8341_MOESM1_ESM.pdf-0-Unnamed_3
Genes (10): PIDD1, ANK3, ZNF224, OR51I2, TENM1, SAAL1, RAB32, CCKBR, COG8, NLRP6
